Gene lists read by software from the paper's tables and supplementary files (Rummagene). Names were converted to human gene symbols, whatever the organism studied; row order is not kept.

Genes (52): ACACB, ADCY3, AGA, ATF5, CDC50A, CISD2, COX10, CYP4V2, DEXI, EIF3A, FAM120AOS, GANAB, GCC1, GFOD2, HIPK2, JUN, KLHL3, LLGL1, LTA, MFGE8, MMD, P2RY11, P2RY8, PARN, PBX2, PCMT1, PDSS2, PGRMC2, PLCG1, PRPF31, PTMA, RAB11A, RAB35, RPIA, RPL24, RPS21, SEMA4C, SH3BGRL3, SH3YL1, SMARCD2, SPATA13, STK36, STX8, TIMM10, TOGARAM1, TPRG1L, TRABD, TRAPPC6A, UBXN4, WDFY1, ZBTB43, ZNF784
Column: DataSheet1.DOCX-1-Unnamed_0
Caption: Click here for additional data file

Genes (6): FAM120AOS, JUN, LTA, PTMA, SH3YL1, TOGARAM1
Column: DataSheet1.DOCX-5-gene; DataSheet1.DOCX-6-mRNA; fmolb-08-809085.nxml--mRNA
Caption: Click here for additional data file

Genes (5): FAM120AOS, JUN, LTA, PTMA, SH3YL1
Column: DataSheet1.DOCX-7-mRNA
Caption: Click here for additional data file

Genes (26): BRCA1, E2F1, E2F6, ESR1, FAM120AOS, FOXC1, FOXL1, GATA2, HINFP, HNF4A, HOXA5, MAX, NFIC, NFKB1, NRF1, PRRX2, RELA, RUNX2, SP1, SREBF1, SRF, TEAD1, TFAP2A, TP53, USF2, ZNF354C
Column: DataSheet1.DOCX-7-TF; fmolb-08-809085.nxml--TF
Caption: Click here for additional data file

Genes (7): FAM120AOS, GAPDH, JUN, LTA, PTMA, SH3YL1, TOGARAM1
Column: fmolb-08-809085.nxml--Genes
Caption: and displayed in Figure 6C. The detailed information of Figure 6C was listed in **Table 2**  The relationship in the miRNA-mRNA-TF regulatory networkHNF4AFOXL1TP53FOXC1E2F6TFAP2ASP1SREBF1FAM120AOSBRCA1SRFTEAD1NFICESR1RELAE2F1HINFPZNF354CUSF2PRRX2RUNX2HOXA5NFKB1MAXNRF1GATA2

Paper: PMC8727996
